Paper: PMC10287689 (part 1 of 2)
Source: Rummagene, which extracts columns of genes from supplementary tables. Genes are given as human symbols even where the study used another organism, and not in the table's order.

Column: 41598_2023_36863_MOESM2_ESM.xls-Supplementary_Table_2-Top_10_Genes_Expressed_in_Normal_HBE_Each_3D_OTE_Group_and_2D_Culture
Caption: confirmed with no discernible nuclei or other cellular components after H&E staining (Suppl. Fig. **S1**)  Supplementary Tables
Genes (555): ABLIM1, ACTG1, ACTN4, ACTR2, ADD1, ADGRF1, ADIPOR1, AFDN, AGR2, AGR3, AHCYL1, AHNAK, AHNAK2, AKAP9, AKR1A1, ALCAM, ALDH1A1, ALDH3A1, ALDH3B1, ALOX15, ANAPC16, ANXA1, ANXA11, ANXA4, ANXA7, AP2M1, APLP2, APP, AQP3, ARF1, ARF3, ARGLU1, ARMC3, ARPC2, ASS1, ATF4, ATP12A, ATP1A1, ATP1B1, ATP2A2, ATP5F1A, ATP5F1B, ATP5IF1, ATP5MC2, ATP6V0C, AZIN1, B2M, BAG1, BASP1, BBOF1, BCAP31, BPIFA1, BPIFB1, BSG, C11orf58, C3, CALM1, CALM2, CALR, CANX, CAPN2, CAPNS1, CAPRIN1, CAPS, CAPSL, CAT, CCDC146, CCDC17, CCDC170, CCN2, CCNI, CCT3, CCT5, CCT7, CD164, CD24, CD59, CD63, CD74, CD81, CDC42, CDH1, CDS1, CEACAM6, CETN2, CFAP144, CFAP276, CFAP43, CFAP90, CFB, CFL1, CHCHD2, CHMP2A, CHST9, CIB1, CIMAP3, CLDN4, CLDN7, CLIC1, CLIC6, CLINT1, CLK1, CLTA, CLTC, CLU, CLXN, CNBP, CNDP2, CNOT1, COX6A1, COX7C, COX8A, CP, CPD, CSDE1, CST3, CSTB, CTNNA1, CTSD, CTSS, CTTN, CXCL17, CYB5A, CYBA, CYP4B1, CYSTM1, DAZAP2, DDB1, DDIT4, DDR1, DDX17, DDX39B, DHCR24, DHRS3, DHRS9, DNAI1, DNAI4, DNAJA1, DNAJA4, DNAJC10, DNALI1, DSP, DSTN, DYNLL1, DYNLRB1, DYNLT1, EDF1, EEF1A1, EEF1G, EEF2, EFEMP1, EFHC1, EHF, EID1, EIF1, EIF3A, EIF3D, EIF3L, EIF4A2, EIF4B, EIF4G2, EIF4H, EIF5, EIF5A, ELF3, ELOB, EMP2, ENAH, ENKUR, ENO1, ENSA, EPAS1, EPCAM, EPHA2, EPHX1, ERGIC3, EZR, F11R, FAM120A, FAM216B, FAU, FOXA1, FTH1, FTL, FXYD3, GABARAP, GAPDH, GCLC, GDI2, GHITM, GIPC1, GLUD1, GLUL, GNB1, GOLGB1, GPX1, GPX4, GRN, GSN, GSTA1, GSTA2, GSTK1, GSTP1, H3-3A, H3-3B, HADHA, HDGF, HDLBP, HIPK3, HLA-A, HLA-B, HLA-C, HLA-DRA, HLA-E, HMGB1, HMGN2, HMGN3, HNRNPD, HNRNPDL, HNRNPF, HNRNPH1, HNRNPK, HNRNPM, HNRNPU, HSBP1, HSP90AA1, HSP90AB1, HSP90B1, HSPA5, HSPA8, HSPH1, IARS2, ICMT, IDH2, IDS, IFT57, IGFBP2, IGFBP7, IK, IQGAP1, IRF6, ITM2B, JPT2, JUND, JUP, KIF3B, KIF5B, KLF5, KLK11, KRT15, KRT18, KRT19, KRT5, KRT7, KRT8, KTN1, LAMC2, LAPTM4A, LASP1, LCN2, LDHB, LGALS3, LGALS3BP, LRP11, LRRFIP1, LTAP1, LUC7L3, LY6E, MACROH2A1, MAL2, MAPK1, MARCKS, MCL1, MDH2, MIF, MKNK2, MORF4L1, MORF4L2, MRFAP1, MS4A8, MSMB, MT-ATP6, MT-ATP8, MT-CO1, MT-CO2, MT-CO3, MT-CYB, MT-ND1, MT-ND2, MT-ND3, MT-ND4, MT-ND4L, MT-ND5, MUC1, MUC16, MUC20, MYL12B, MYL6, MYOF, NARS1, NBR1, NCOA4, NDUFA13, NFE2L2, NGRN, NHERF1, NHSL3, NPTN, NQO1, NR2F6, NRDC, NUCB2, NUDC, NUDT4, OAZ1, OMG, OTUB1, P4HB, PAPOLA, PAPSS1, PARK7, PCBP1, PCBP2, PCM1, PDCD6IP, PDIA6, PDLIM1, PEBP1, PERP, PFN1, PFN2, PGK1, PGRMC1, PHIP, PIERCE1, PIGR, PKM, PLAC8, PLEKHS1, PLPP2, PLXNB2, PPIB, PPP1CB, PPP2CB, PPP2R1A, PRDX1, PRDX5, PRDX6, PRKAR1A, PROM1, PRR15, PRSS23, PSAP, PSCA, PSENEN, PSMD2, PTBP1, PTGES3, PTMA, PTTG1IP, PUM2, RAB11A, RAB11FIP1, RAB5B, RAB5C, RAC1, RBMX, RHOA, ROPN1L, RPL10A, RPL11, RPL12, RPL13, RPL14, RPL15, RPL18, RPL18A, RPL23, RPL24, RPL27, RPL27A, RPL28, RPL29, RPL3, RPL30, RPL31, RPL32, RPL34, RPL35, RPL35A, RPL36, RPL37, RPL37A, RPL38, RPL39, RPL4, RPL41, RPL5, RPL6, RPL7, RPL7A, RPL8, RPLP1, RPLP2, RPN1, RPN2, RPS11, RPS12, RPS13, RPS14, RPS16, RPS17, RPS18, RPS19, RPS21, RPS23, RPS25, RPS27, RPS27A, RPS28, RPS29, RPS4X, RPS4Y1, RPS5, RPS6, RPS8, RPS9, RPSA, RSPH1, RUVBL1, RUVBL2, S100A11, S100A6, S100P, SAP18, SARAF, SAT1, SAXO2, SCGB1A1, SCGB3A1, SCNN1A, SCPEP1, SDC4, SEC62, SELENOW, SEPTIN2, SEPTIN9, SERBP1, SERF2, SERINC2, SERP1, SERPINB1, SERPINB3, SERPINF1, SF3B1, SFPQ, SKP1, SLC25A5, SLC25A6, SLC2A1, SLC34A2, SLC44A4, SLPI, SMIM14, SNTN, SOD1, SON, SOX2, SPAG6, SPATA18, SPINT1, SPINT2, SPMIP6, SPTAN1, SPTBN1, SQSTM1, SRI, SRP14, SRP9, SRSF3, SRSF6, SSR4, ST13, STAU1, STOM, SUMO2, TACSTD2, TAGLN2, TALDO1, TAX1BP1, TCP1, TEKT1, TLE5, TM9SF2, TM9SF3, TMBIM6, TMC5, TMED10, TMED2, TMEM123, TMEM59, TMPRSS4, TMSB10, TMSB4X, TMT1A, TPI1, TPPP3, TPR, TPT1, TRIM29, TRIM44, TRIP12, TRIR, TSC22D1, TSPAN1, TSPAN3, TSPAN6, TTC3, TUBA1A, TUBA1B, TUBB4B, TUFM, TUSC3, TXNIP, UBA1, UBB, UBC, UBE2D3, UBL3, UBL5, UBR5, UBXN10, UBXN4, UCP2, UFC1, UQCRC1, VAMP8, VAPA, VCP, VPS35, WASF2, WBP1, WDR1, WFDC2, XBP1, XRCC5, XRCC6, YBX1, YBX3, YWHAB, YWHAE, YWHAQ, YWHAZ, ZFAND5, ZFP36L1

Column: 41598_2023_36863_MOESM2_ESM.xls-Supplementary_Table_2-Unnamed_2
Caption: confirmed with no discernible nuclei or other cellular components after H&E staining (Suppl. Fig. **S1**)  Supplementary Tables
Genes (5): CLMN, LRRC46, MKRN1, PPP4R3B, RBM23

Column: 41598_2023_36863_MOESM2_ESM.xls-Supplementary_Table_2-Unnamed_8
Caption: confirmed with no discernible nuclei or other cellular components after H&E staining (Suppl. Fig. **S1**)  Supplementary Tables
Genes (6): CHMP4B, H2AJ, HDAC1, RAD23B, RALY, TGOLN2

Column: 41598_2023_36863_MOESM2_ESM.xls-Supplementary_Table_2-Unnamed_10
Caption: confirmed with no discernible nuclei or other cellular components after H&E staining (Suppl. Fig. **S1**)  Supplementary Tables
Genes (15): ABHD2, CALM3, CCND1, EIF3CL, MVP, PPIL6, RAB11B, RAB1B, SEC61A1, SEMA3C, SUN1, TAPBP, TRAK1, TRIOBP, ZMYND10

Column: 41598_2023_36863_MOESM2_ESM.xls-Supplementary_Table_2-Unnamed_12
Caption: confirmed with no discernible nuclei or other cellular components after H&E staining (Suppl. Fig. **S1**)  Supplementary Tables
Genes (5): ACLY, DYNC1H1, FLNB, PPDPF, PRPF8

Column: 41598_2023_36863_MOESM2_ESM.xls-Supplementary_Table_2-Unnamed_16
Caption: confirmed with no discernible nuclei or other cellular components after H&E staining (Suppl. Fig. **S1**)  Supplementary Tables
Genes (5): CIMIP1, IRF2BP2, MAT2A, ODF2L, SRSF7

Column: 41598_2023_36863_MOESM2_ESM.xls-Supplementary_Table_2-Unnamed_30
Caption: confirmed with no discernible nuclei or other cellular components after H&E staining (Suppl. Fig. **S1**)  Supplementary Tables
Genes (933): ABCA13, ABCA2, ABCA7, ABCC5, ABO, ABR, ACIN1, ACSS1, ACTN1, ACTR1B, ACVR1B, ADGRE5, ADH1C, ADPRS, AGAP3, AGBL2, AGPAT3, AGRN, AHSA1, AK1, AK7, AKAP13, AKNA, AKT2, ALDH2, ALKBH5, AMY1C, ANAPC5, ANK3, ANKMY1, ANKRD11, ANKRD54, ANKRD65, ANKZF1, ANXA5, AP1B1, AP2A1, AP3D1, APPL2, AQP5, ARAP1, ARFGEF3, ARFIP2, ARHGAP18, ARHGAP32, ARHGAP39, ARHGDIA, ARHGEF28, ARID1A, ARMH1, ARSD, ATF6B, ATN1, ATP13A1, ATP2A3, ATP2B4, ATP2C2, ATP6AP1, ATP6V0D1, ATP9A, ATXN7L3B, AUTS2, B3GNT7, B4GALNT3, B4GALT1, B9D1, BAIAP2, BAIAP2L1, BAIAP3, BAZ2A, BCAM, BCAS1, BCL6, BCL9L, BCR, BEST4, BICDL2, BLTP2, BPTF, BTBD2, C10orf95, C11orf16, C16orf89, C1orf87, C20orf96, C21orf58, C22orf15, C2CD2L, C2orf81, C4B, C6orf118, C6orf132, CABIN1, CALCOCO1, CAMK1D, CAPN1, CAPN5, CASC3, CASZ1, CATIP, CC2D2A, CCAR2, CCDC157, CCDC180, CCDC187, CCDC190, CCDC191, CCDC24, CCDC33, CCDC40, CCDC57, CCDC69, CCDC74B, CCDC78, CCDC80, CCDC88C, CCNL2, CCNO, CCP110, CD164L2, CD4, CD82, CDC37, CDC42BPB, CDC42BPG, CDC50B, CDHR3, CDHR4, CEBPB, CELF1, CEP126, CEP170B, CEP250, CERS4, CES1, CES2, CES4A, CFAP100, CFAP119, CFAP157, CFAP221, CFAP251, CFAP263, CFAP410, CFAP44, CFAP45, CFAP46, CFAP52, CFAP53, CFAP57, CFAP65, CFAP70, CFAP73, CFAP74, CFAP77, CFAP91, CFLAR, CGN, CHD2, CHD3, CHST6, CIBAR2, CIMAP1B, CIMIP2B, CIMIP5, CIRBP, CKB, CLBA1, CLDN3, CLIP1, CLPTM1, CLPTM1L, CLSTN1, CLUH, CMIP, CMTM4, CNOT12, COBL, COPE, COPG1, COQ4, CORO1B, CPSF1, CRACDL, CRACR2B, CREBBP, CRIP1, CRIP2, CROCC, CROCC2, CRY2, CSNK1D, CSNK1E, CSNK1G2, CTBP1, CTDSP2, CTSZ, CTXN1, CUEDC1, CX3CL1, CYB561, CYB561A3, CYB5D1, CYB5R1, CYB5R3, CYFIP1, CYP2F1, CYTH1, CYTH2, DAZAP1, DCAF8, DCDC2B, DDOST, DDX23, DDX24, DDX3Y, DDX42, DEGS2, DENND6B, DHX30, DHX9, DIDO1, DLEC1, DLG5, DNAAF1, DNAAF11, DNAAF3, DNAAF8, DNAH1, DNAH10, DNAH11, DNAH12, DNAH2, DNAH3, DNAH5, DNAH6, DNAH7, DNAH9, DNAI2, DNAJB13, DNAJB2, DNAJC5, DNAL1, DNM2, DPP7, DRC12, DRC3, DRC4, DRC5, DRC7, DRC9, DTX3, DUOX1, DUSP1, DYNC1LI2, DYNC2H1, DYNC2I1, DYNC2I2, DYNLL2, DYNLT4, DZIP1L, DZIP3, ECE1, ECHDC2, ECRG4, ECT2L, EEF2K, EEIG1, EFCAB12, EGFR, EGR1, EHBP1L1, EIF2AK1, EIF3B, EIF3G, ELAPOR1, EMC10, ENKD1, ENOSF1, EP300, EP400, EPB41L1, EPB41L4B, EPN1, EPPK1, EPS8L1, ERBB2, ERBB3, ERGIC1, ERICH3, ERN2, ERP29, ESPN, ESRP2, ESYT2, EVL, FABP6, FAM174A, FAM227A, FAM53B, FARP1, FASN, FBRS, FBXW5, FCGBP, FGFR3, FHAD1, FKBP4, FKBP8, FLII, FLOT1, FLOT2, FOCAD, FOS, FOXJ1, FRMPD2, FSTL1, FTO, FUS, FUZ, GAK, GALNS, GALNT6, GANAB, GAS2L2, GAS7, GCC2, GCN1, GDI1, GFPT1, GGA1, GGA2, GIGYF1, GIPR, GLB1L2, GLG1, GLIPR2, GLYR1, GNA11, GNAI2, GNB2, GNS, GOLGA2, GOLGA8A, GOLGA8B, GOLM1, GOLM2, GPC1, GPI, GPR107, GPR162, GRHL2, GRIN3B, GRINA, GRK2, GTF2F1, GTF2I, GTF3C1, GTPBP1, H1-0, H1-10, H6PD, HBA1, HBA2, HBB, HECTD1, HECTD4, HERC2, HIP1R, HIPK1, HK1, HLA-DPA1, HLA-DPB1, HLA-DRB1, HMGXB3, HNRNPA0, HNRNPH3, HNRNPL, HNRNPUL1, HOATZ, HSPA1A, HSPA1B, HSPBP1, HSPG2, HTT, HUWE1, HYDIN, HYOU1, IFT140, IFT172, IFT22, IFT27, IFT38, IFT46, IFT54, IGF1R, IGF2R, IGFBP5, IL5RA, ILF3, INO80E, INPPL1, INSR, INTS1, INTS3, INTU, IQCE, IQSEC1, IRF9, IRX3, ITGA2, ITGA3, ITGB4, ITGB5, ITPR3, IVNS1ABP, JUNB, KANTR, KATNB1, KATNIP, KCTD12, KDM2A, KDM3B, KDM5C, KHDRBS1, KHSRP, KIAA0319L, KIAA0513, KIAA1671, KIAA2012, KIF13B, KIF19, KIF1C, KIF21A, KLHL6, KMT2A, KMT2D, KNDC1, KPNB1, KREMEN1, LAMA5, LAMB2, LAMB3, LAMP1, LARP1, LDLR, LDLRAD1, LENG8, LIMK2, LLGL2, LMAN2, LMO7, LONP1, LONP2, LRBA, LRIG1, LRP1, LRP10, LRP5, LRPAP1, LRRC10B, LRRC23, LRRC4, LRRC43, LRRC45, LRRC56, LRRC71, LRRC74B, LRRIQ1, LRRK1, LRWD1, LTBP3, LYZ, MACF1, MAGED2, MAN1B1, MAP1A, MAP4, MAP6, MAPK15, MAPK8IP1, MAPK8IP3, MAPRE3, MAU2, MAVS, MAZ, MBTPS1, MDH1B, MDN1, MED15, MED24, MED25, METRN, MFSD6, MGAT5, MGLL, MICAL3, MID1IP1, MIDN, MINK1, MLEC, MLLT6, MLPH, MLXIP, MORN1, MORN3, MORN5, MPRIP, MSI2, MSLN, MT-ND6, MTCH1, MTMR3, MTSS2, MUC15, MUC4, MUC5AC, MUC5B, MXD4, MYH14, MYH9, MYO15B, MYO1D, MYO1E, MYO5B, MYO5C, MZF1, NANS, NAP1L4, NAT14, NBEA, NBEAL2, NBL1, NCBP3, NCOR1, NCOR2, NDUFV1, NEIL1, NEK10, NEK11, NEK5, NEK9, NFE2L1, NFIC, NFIX, NFX1, NHERF2, NIBAN2, NISCH, NKTR, NOP53, NPLOC4, NRP2, NSD3, NSUN7, NTN1, NUCB1, NUCKS1, NUMA1, NWD1, NXF1, ODAD1, ODAD2, ODAD3, ODAD4, OGA, OGDH, OGT, ORAI2, OSBPL3, OSBPL6, OSCP1, OXTR, P4HA2, P4HTM, PABPN1, PACS1, PACS2, PACSIN2, PAF1, PAK4, PARP10, PARVA, PASK, PBXIP1, PCDH1, PDIA3, PDIA4, PDLIM4, PDPK1, PDXDC1, PDXK, PER2, PEX6, PFKL, PFKP, PIAS3, PIGQ, PITPNA, PITPNM1, PKD1, PKIG, PKN1, PLD3, PLEC, PLEKHA5, PLEKHA7, PLEKHB1, PLPPR3, PLXNA1, PLXNA2, PLXNB1, PNISR, PNMA1, PNPLA2, POFUT2, POGZ, POLDIP3, POLR2A, POLR2I, POR, POU2AF1, PPL, PPM1G, PPP1R15A, PPP1R16A, PPP6R1, PRKCD, PRKCSH, PRKDC, PRODH, PROS1, PRPF6, PRR29, PRRC2A, PRRC2B, PRRC2C, PRSS12, PSMD4, PSMD8, PTOV1, PTPN3, PTPRF, PTPRN2, PTPRT, PTPRU, PXN, PYCR2, PYGB, PZP, QSOX1, RAB11FIP4, RAB36, RABL2A, RABL2B, RABL6, RAF1, RALGAPA2, RALGDS, RAPGEF1, RBM25, RBM5, RBM6, RCAN3, REC8, REPIN1, RER1, RERE, RFX2, RFX3, RGL2, RGS12, RHBDD2, RHOB, RHPN1, RHPN2, RIPK4, RNF130, RNF187, RNF213, RNF40, RP1, RPL7L1, RRAD, RRBP1, RSPH10B, RSPH3, RSPH9, RSRP1, RUNX1, RXRA, SACK1E, SACK1H, SAFB, SAFB2, SAMD4B, SAMHD1, SATB1, SAXO4, SBF1, SCAF1, SCAMP2, SCAMP4, SCAP, SCNN1B, SCRN1, SDF4, SDK1, SEC14L1, SEC16A, SEC24C, SECISBP2L, SEL1L3, SEMA4B, SERPINB11, SF1, SF3A1, SF3B2, SF3B3, SFTPB, SFXN3, SGPL1, SGSM2, SGSM3, SH2B1, SH3GLB2, SHROOM3, SLC12A7, SLC16A5, SLC1A5, SLC20A2, SLC22A23, SLC22A4, SLC23A1, SLC25A29, SLC31A1, SLC35E2B, SLC38A10, SLC39A7, SLC44A2, SLC4A11, SLC4A8, SLC6A6, SLC7A2, SLFN13, SLTM, SMAD2, SMARCC2, SMG1, SMPD3, SMYD2, SNED1, SNRNP200, SNRNP70, SOD2, SORBS3, SORL1, SPACA9, SPAG17, SPAG8, SPATA13, SPEF1, SPEF2, SPEN, SPG11, SPIRE2, SPPL2B, SPRYD3, SPTBN2, SPTLC2, SQLE, SRCAP, SRCIN1, SREBF2, SREK1, SRGAP3, SRRM2, SRRT, SRSF11, SRSF5, SS18, SSBP3, SSBP4, SSRP1, SSU72, ST14, ST6GAL1, ST6GALNAC1, ST6GALNAC2, STARD10, STAT6, STEAP3, STIM2, STING1, STIP1, STK33, STK36, STOML3, STT3A, STX16, SUGP2, SUPT5H, SUPT6H, SYMPK, SYNE1, SYNE2, SYNGAP1, SYNGR2, SYTL1, SYTL3, SZT2, TAF15, TBC1D8, TBC1D9B, TCF25, TCIRG1, TCTN2, TEAD1, TEKT2, TEKT4, TFF3, TGM2, THRAP3, TIPE1, TJP3, TKT, TLN1, TM9SF1, TMC4, TMED4, TMED9, TMEM120B, TMEM131, TMEM190, TMEM231, TMEM259, TMEM63A, TMEM67, TMEM94, TMPRSS3, TNFAIP2, TNFRSF19, TNFRSF21, TNPO2, TNRC18, TNS1, TOB2, TOGARAM2, TP53BP1, TP53I11, TPPP, TPRG1L, TRAF4, TRAF7, TRAP1, TRIM28, TRIM41, TRIM56, TRIM8, TRRAP, TSPAN15, TSPAN19, TSPOAP1, TSPYL1, TTC16, TTC21A, TTLL10, TTLL3, TTLL9, TUBA4B, TUBGCP2, TUBGCP6, TYK2, TYMP, U2AF2, UBAC1, UBAP2L, UBR4, UBTF, UBXN11, UBXN6, UNC119B, UNC13B, UNC93B1, UPF1, USP11, USP19, USP22, USP43, USP54, UTRN, VEZF1, VILL, VIM, VPS13C, VPS51, VSTM2L, VWA3A, VWA3B, WBP2, WDR13, WDR19, WDR38, WDR45B, WDR54, WDR6, WDR90, WDTC1, WFS1, WHRN, WLS, WNK1, WNK2, WNT9A, WSB1, WWP2, YLPM1, YWHAH, ZBTB4, ZBTB7A, ZC3H7B, ZDHHC1, ZKSCAN1, ZMIZ2, ZNF106, ZNF273, ZNF395, ZNF440, ZNF473, ZNF609, ZNF664, ZNFX1, ZSCAN18

Column: 41598_2023_36863_MOESM2_ESM.xls-Supplementary_Table_2-Unnamed_32
Caption: confirmed with no discernible nuclei or other cellular components after H&E staining (Suppl. Fig. **S1**)  Supplementary Tables
Genes (655): ABI1, ACKR3, ACSL1, ACSL3, ACTB, ACTR3, ADAM10, ADAM9, ADAR, ADD3, ADH5, ADH7, ADIRF, AKAP14, AKR1C2, AKR1C3, ALDH1A3, ALDH3A2, ALDOA, ANP32A, ANP32B, ANXA2, ANXA8, APEX1, ARF4, ARF6, ARFGAP3, ARL1, ARL2BP, ARL6IP5, ARL8B, ARLN, ARPC1A, ARPC5, ARRDC3, ARRDC4, ASAH1, ASPH, ATOSA, ATP1B3, ATP2C1, ATP5F1C, ATP5F1E, ATP5MC3, ATP5MF, ATP5MG, ATP5MJ, ATP5MK, ATP5PB, ATP5PD, ATP5PF, ATP5PO, ATP6AP2, ATP6V0B, ATP6V0E1, ATP6V1D, ATP6V1E1, ATP6V1F, ATP6V1G1, ATXN10, B4GALT4, B4GALT5, BECN1, BNIP3L, BRK1, BSCL2, BTF3, BUB3, BUD31, BZW1, C19orf33, C1QBP, C1orf116, C5orf15, C6orf62, CAB39, CAND1, CAP1, CAPZA1, CAPZA2, CASP4, CAST, CAV1, CAV2, CBX3, CCDC6, CCNG1, CCPG1, CCT2, CCT4, CCT6A, CCT8, CD151, CD44, CD46, CD9, CDC50A, CDK2AP1, CDKN1A, CDV3, CERS6, CFH, CHCHD10, CHMP3, CHMP5, CHP1, CISD1, CKMT1A, CKMT1B, CLCA4, CLDN1, CMAS, CMPK1, CMTM6, CNIH1, CNN3, CNOT2, CNOT8, COMMD6, COPB1, COPB2, COPZ1, COX4I1, COX5A, COX5B, COX6B1, COX6C, COX7A2, COX7B, COXFA4, CPNE3, CRABP2, CS, CSE1L, CSNK1A1, CSNK2B, CSTA, CTBP2, CTDNEP1, CTDSPL, CTNND1, CTSB, CTSC, CTSH, CUL3, CXCL1, CXXC5, CYCS, DARS1, DBI, DCTN2, DDX1, DDX3X, DDX5, DECR1, DEK, DHX15, DLD, DLG1, DNAJB1, DNAJB6, DNAJC8, DNTTIP2, DPY30, DST, ECH1, ECHDC1, EEF1B2, EEF1D, EFCAB14, EFR3A, EI24, EIF2S2, EIF3E, EIF3H, EIF3K, EIF3M, EIF4A1, EIF6, ELL2, ELOVL5, ERG28, ERMP1, ESRP1, ETF1, FAM107B, FAM3C, FAM81B, FDFT1, FDPS, FGFBP1, FKBP1A, FUCA1, FUT2, FZD6, G3BP1, G3BP2, GABARAPL2, GABRP, GALNT1, GCLM, GDA, GDE1, GET1, GLTP, GMDS, GNAQ, GNAS, GNG12, GNG5, GOLGA4, GOLPH3, GOLPH3L, GOT2, GPBP1, GPRC5A, GPX2, GRAMD2B, GRSF1, GSPT1, GUK1, H2AZ1, HADHB, HDAC2, HEBP2, HERPUD1, HEXB, HIF1A, HIGD1A, HIGD2A, HINT1, HMGN1, HNRNPA1, HNRNPA2B1, HNRNPA3, HNRNPC, HNRNPH2, HNRNPR, HSD17B4, HSPA9, HSPB1, HSPD1, HSPE1, HTATIP2, ID1, IDH1, IDH3A, IDI1, IFI16, IFITM3, IFNGR1, IGFBP3, IL1RN, ILF2, IMMT, IMPDH2, ISCU, IST1, ITFG1, ITGA6, ITGAV, ITGB1, JAK1, JKAMP, JTB, KDELR2, KLK10, KPNA2, KRT13, KRT17, KRT23, KRT4, KRT6A, LAMP2, LAMTOR1, LAMTOR5, LAP3, LAPTM4B, LDHA, LGALS8, LIMA1, LITAF, LMBRD1, LOXL4, LRPPRC, LSM4, LTA4H, LXN, LY6D, LYPLA1, LYPLA2, M6PR, MAOA, MAP1LC3B, MAPK6, MAPRE1, MAT2B, MATR3, MBD2, MDH1, MDK, MET, METTL9, MFSD1, MGST1, MGST3, MICOS10, MIMS2, MLF2, MMADHC, MOB1A, MPZL2, MRFAP1L1, MRPL51, MRPS21, MSMO1, MT1X, MT2A, MTCH2, MTDH, MTUS1, MYCBP, MYL12A, NAA20, NAA38, NAA50, NACA, NAMPT, NAP1L1, NCKAP1, NCSTN, NDFIP1, NDFIP2, NDRG1, NDUFA1, NDUFA11, NDUFA2, NDUFA6, NDUFA8, NDUFAB1, NDUFB1, NDUFB11, NDUFB2, NDUFB3, NDUFB4, NDUFB5, NDUFB9, NDUFC2, NDUFS2, NDUFV2, NEDD8, NET1, NIPSNAP2, NME2, NME5, NOP56, NPC2, NPM1, NSA2, NTN4, NUCLEOLIN, NUDT5, OAT, OCIAD1, OLA1, OST4, OXA1L, PABPC1, PAFAH1B1, PAFAH1B2, PAM, PCNA, PCNP, PDCD4, PDCD6, PDHB, PDLIM5, PGAM1, PGD, PHB1, PHB2, PIP, PLAAT4, PLEKHB2, PLK2, PLRG1, PLS3, PLSCR1, PNRC2, POLR2B, POLR2L, POMP, PON2, PPA1, PPCS, PPIA, PPP1CA, PPP1CC, PPP1R2, PPP1R7, PPP2CA, PPP4R1, PPP6C, PRDX2, PRDX3, PRELID1, PRNP, PRPF40A, PRR13, PRXL2A, PSEN1, PSMA1, PSMA2, PSMA3, PSMA4, PSMA5, PSMA6, PSMB1, PSMB3, PSMB4, PSMB5, PSMB7, PSMC1, PSMD1, PSMD10, PSMD14, PSMD6, PSME1, PSME2, PSME3, PTBP3, PTMS, PTP4A2, QARS1, RAB10, RAB14, RAB18, RAB1A, RAB25, RAB2A, RAB5IF, RAB6A, RAB7A, RABGAP1L, RABGGTB, RACK1, RAD21, RAI14, RAN, RANBP2, RAP1B, RARRES1, RARS1, RB1CC1, RBM39, RBM4, RBPMS, RCC2, RCN2, RDH10, REEP3, REEP5, RHEB, RHOC, RND3, RNF103, RNF11, RNF141, RNF7, RPL10, RPL13A, RPL17, RPL17-C18orf32, RPL19, RPL22, RPL23A, RPL26, RPL36AL, RPL9, RPLP0, RPS10, RPS15, RPS15A, RPS2, RPS20, RPS24, RPS3, RPS3A, RPS7, RSL24D1, RTN3, RTN4, RTRAF, S100A10, S100A14, S100A16, S100A2, S100A8, S100A9, SAA2, SAR1B, SCARB2, SCD, SCEL, SCOC, SCP2, SDC1, SDCBP, SDHA, SDHB, SDHD, SEC11A, SEC61B, SEC61G, SELENBP1, SELENOF, SELENOH, SELENOP, SELENOT, SEPTIN7, SERINC3, SERPINB13, SERPINB2, SERPINB5, SERPINB6, SESN3, SF3B5, SFN, SGK1, SGPP2, SH3BGRL3, SH3GLB1, SHC1, SIX1, SKIC3, SLC15A2, SLC25A3, SLC25A4, SLC38A1, SLC38A2, SLK, SMS, SNRPD2, SNRPG, SNU13, SNX3, SNX6, SOX4, SPATS2L, SPCS1, SPG21, SPINK5, SPON2, SQOR, SRSF1, SRSF10, SRSF2, SRSF9, SSB, SSBP1, SSR1, STARD7, STAT1, STK17A, STK24, STOML2, STRAP, SUB1, SUMO1, SYPL1, SYTL2, TARDBP, TAX1BP3, TBL1XR1, TC2N, TCN1, TCTN1, TFG, TGFBR2, TIMM23, TIMP1, TM4SF1, TMA7, TMBIM4, TMCO1, TMED7, TMEM106B, TMEM14C, TMEM167A, TMEM205, TMEM230, TMEM258, TMEM45B, TMEM50A, TMEM87A, TNFSF10, TOMM20, TOMM6, TOMM7, TOP2B, TPD52, TPGS2, TPM3, TPM4, TPP1, TRAM1, TRIM2, TRIM22, TRIP6, TRMT112, TUBB, TVP23B, TWF1, TXN, TXNDC12, TXNRD1, UBA3, UBA52, UBE2B, UBE2E1, UBE2N, UGCG, UGP2, UPK1B, UQCR10, UQCR11, UQCRB, UQCRC2, UQCRFS1, UQCRH, UQCRQ, VAMP3, VDAC1, VDAC2, VDAC3, VMP1, VPS13D, VPS25, VTCN1, WDR26, WDR83OS, WWTR1, XPO1, YME1L1, YPEL5, YTHDF2, ZBBX, ZBED5, ZC3H11A, ZC3H15, ZFAND6, ZMPSTE24, ZNF207, ZNF638, ZNF706

Column: 41598_2023_36863_MOESM2_ESM.xls-Supplementary_Table_2-Unnamed_34
Caption: confirmed with no discernible nuclei or other cellular components after H&E staining (Suppl. Fig. **S1**)  Supplementary Tables
Genes (7): API5, CYP4X1, HACD3, SERPINA3, SLC25A24, SPAG1, SYNCRIP

Column: 41598_2023_36863_MOESM2_ESM.xls-Supplementary_Table_2-Unnamed_36
Caption: confirmed with no discernible nuclei or other cellular components after H&E staining (Suppl. Fig. **S1**)  Supplementary Tables
Genes (23): AMZ2, ATP5ME, CDC16, CFAP300, COMMD3, COX16, DNAI7, ECHS1, EMC2, FNTA, GLB1, GNPAT, IQCK, MLF1, MNS1, MORN2, NDUFA9, PFDN5, RSRC2, SAMM50, TMEM219, TSTD1, TXNL1

Column: 41598_2023_36863_MOESM2_ESM.xls-Supplementary_Table_2-Unnamed_40
Caption: confirmed with no discernible nuclei or other cellular components after H&E staining (Suppl. Fig. **S1**)  Supplementary Tables
Genes (13): ARHGDIB, CCDC3, ESD, FIS1, GPD1L, GPX3, NOP10, PHLDA3, PPP1R11, PSMB6, SPRR1B, TXNDC17, YWHAG

Column: 41598_2023_36863_MOESM2_ESM.xls-Supplementary_Table_2-Unnamed_42
Caption: confirmed with no discernible nuclei or other cellular components after H&E staining (Suppl. Fig. **S1**)  Supplementary Tables
Genes (6): ARPP19, BCL2L1, EIF2S3, HCAR2, RNASEK, SARS1

Column: 41598_2023_36863_MOESM2_ESM.xls-Supplementary_Table_2-Unnamed_44
Caption: confirmed with no discernible nuclei or other cellular components after H&E staining (Suppl. Fig. **S1**)  Supplementary Tables
Genes (19): ABCD3, B3GNT5, CACUL1, CD47, CHMP1B, CLDN12, COX7A2L, DYNLT3, HSPA4, KLHDC2, LYN, MICU2, PSMC2, RBBP4, SMARCA5, TIA1, TMX2, URI1, USP9X

Column: 41598_2023_36863_MOESM2_ESM.xls-Supplementary_Table_2-Unnamed_46
Caption: confirmed with no discernible nuclei or other cellular components after H&E staining (Suppl. Fig. **S1**)  Supplementary Tables
Genes (16): AKR1C1, BCLAF1, BTBD1, CAPN13, COPS2, LMAN1, MBNL2, NR2F2, SLC39A6, STT3B, TAF1D, TCEA1, TIMMDC1, TMX1, TP53INP1, ZBTB33

Column: 41598_2023_36863_MOESM2_ESM.xls-Supplementary_Table_2-Unnamed_48
Caption: confirmed with no discernible nuclei or other cellular components after H&E staining (Suppl. Fig. **S1**)  Supplementary Tables
Genes (18): ABHD5, ADGRG1, AIDA, AP2S1, DHRS7, EIF3F, GARS1, GLOD4, GTF2A2, HMGA1, OCIAD2, RNF181, ROMO1, RPS27L, RRAGD, SLC25A39, SLIRP, SUCLG1

Column: 41598_2023_36863_MOESM2_ESM.xls-Supplementary_Table_2-Unnamed_50
Caption: confirmed with no discernible nuclei or other cellular components after H&E staining (Suppl. Fig. **S1**)  Supplementary Tables
Genes (28): ARL3, CDC42SE1, CDH3, CIAO2B, DCXR, DENR, EMC3, EMC4, IER3IP1, JPT1, MDM2, MRPL20, NDUFB10, NUDT21, PAIP2, PPP1R14B, PSMC5, PTPN2, REXO2, SAR1A, SNX12, SPAG7, SRD5A3, TIMM8B, TP53INP2, TTC9, UFD1, WARS1

Column: 41598_2023_36863_MOESM2_ESM.xls-Supplementary_Table_2-Unnamed_54
Caption: confirmed with no discernible nuclei or other cellular components after H&E staining (Suppl. Fig. **S1**)  Supplementary Tables
Genes (18): ACP1, CFAP298, CFAP36, CIPC, ERLEC1, KLK13, LZTFL1, MMP13, NUFIP2, PAIP1, PNN, PRP4K, PTCD3, SERPINB4, SLC25A36, SNX14, SNX2, ZMYM2

Column: 41598_2023_36863_MOESM2_ESM.xls-Supplementary_Table_2-Unnamed_58
Caption: confirmed with no discernible nuclei or other cellular components after H&E staining (Suppl. Fig. **S1**)  Supplementary Tables
Genes (26): ANKRD13A, BACE2, CUL4A, DSG2, EIF1AX, GLO1, GSKIP, KLF3, KRTCAP2, LRATD1, MBOAT2, MTPN, NT5C2, NUP50, NUS1, SCAF11, SMARCE1, SSR2, TJP2, UBP1, UBQLN2, VPS26A, VPS4B, YTHDF3, ZBTB44, ZMAT3

Column: 41598_2023_36863_MOESM2_ESM.xls-Supplementary_Table_2-Unnamed_60
Caption: confirmed with no discernible nuclei or other cellular components after H&E staining (Suppl. Fig. **S1**)  Supplementary Tables
Genes (8): BAG3, CEACAM5, COP1, GPNMB, LEO1, LGALS7, METAP2, MYO1B

Column: 41598_2023_36863_MOESM2_ESM.xls-Supplementary_Table_3-Top_10_Genes_Expressed_in_Normal_HBE_3D_OTE_Stiff_and_2D_Culture
Caption: confirmed with no discernible nuclei or other cellular components after H&E staining (Suppl. Fig. **S1**)  Supplementary Tables
Genes (567): ABLIM1, ACLY, ACTG1, ACTN4, ACTR2, ADD1, ADGRF1, ADIPOR1, AFDN, AGR2, AGR3, AHCYL1, AHNAK, AHNAK2, AKAP9, AKR1A1, ALCAM, ALDH1A1, ALDH3A1, ALDH3B1, ALOX15, ANAPC16, ANXA1, ANXA11, ANXA4, ANXA7, AP2M1, APLP2, APP, AQP3, ARF1, ARF3, ARGLU1, ARMC3, ARPC2, ASS1, ATF4, ATP12A, ATP1A1, ATP1B1, ATP2A2, ATP5F1A, ATP5F1B, ATP5IF1, ATP5MC2, ATP6V0C, AZIN1, B2M, BAG1, BASP1, BBOF1, BCAP31, BPIFA1, BPIFB1, BSG, C11orf58, C3, CALM1, CALM2, CALR, CANX, CAPN2, CAPNS1, CAPRIN1, CAPS, CAPSL, CAT, CCDC146, CCDC17, CCDC170, CCN2, CCNI, CCT3, CCT5, CCT7, CD164, CD24, CD59, CD63, CD74, CD81, CDC42, CDH1, CDS1, CEACAM6, CETN2, CFAP144, CFAP276, CFAP43, CFAP90, CFB, CFL1, CHCHD2, CHMP2A, CHMP4B, CHST9, CIB1, CIMAP3, CLDN4, CLDN7, CLIC1, CLIC6, CLINT1, CLK1, CLTA, CLTC, CLU, CLXN, CNBP, CNDP2, CNOT1, COX6A1, COX7C, COX8A, CP, CPD, CSDE1, CST3, CSTB, CTNNA1, CTSD, CTSS, CTTN, CXCL17, CYB5A, CYBA, CYP4B1, CYSTM1, DAZAP2, DDB1, DDIT4, DDR1, DDX17, DDX39B, DHCR24, DHRS3, DHRS9, DNAI1, DNAI4, DNAJA1, DNAJA4, DNAJC10, DNALI1, DRC1, DSP, DSTN, DYNC1H1, DYNLL1, DYNLRB1, DYNLT1, EDF1, EEF1A1, EEF1G, EEF2, EFEMP1, EFHC1, EHF, EID1, EIF1, EIF3A, EIF3D, EIF3L, EIF4A2, EIF4B, EIF4G2, EIF4H, EIF5, EIF5A, ELF3, ELOB, EMP2, ENAH, ENKUR, ENO1, ENSA, EPAS1, EPCAM, EPHA2, EPHX1, ERGIC3, EZR, F11R, FAM120A, FAM216B, FAU, FLNB, FOXA1, FTH1, FTL, FXYD3, GABARAP, GAPDH, GCLC, GDI2, GHITM, GIPC1, GLUD1, GLUL, GNB1, GOLGB1, GPX1, GPX4, GRN, GSN, GSTA1, GSTA2, GSTK1, GSTP1, H2AJ, H3-3A, H3-3B, HADHA, HDAC1, HDGF, HDLBP, HIPK3, HLA-A, HLA-B, HLA-C, HLA-DRA, HLA-E, HMGB1, HMGN2, HMGN3, HNRNPD, HNRNPDL, HNRNPF, HNRNPH1, HNRNPK, HNRNPM, HNRNPU, HSBP1, HSP90AA1, HSP90AB1, HSP90B1, HSPA5, HSPA8, HSPH1, IARS2, ICMT, IDH2, IDS, IFT57, IGFBP2, IGFBP7, IK, IQGAP1, IRF6, ITM2B, JPT2, JUND, JUP, KIF3B, KIF5B, KLF5, KLK11, KRT15, KRT18, KRT19, KRT5, KRT7, KRT8, KTN1, LAMC2, LAPTM4A, LASP1, LCN2, LDHB, LGALS3, LGALS3BP, LRP11, LRRFIP1, LTAP1, LUC7L3, LY6E, MACROH2A1, MAL2, MAPK1, MARCKS, MCL1, MDH2, MIF, MKNK2, MORF4L1, MORF4L2, MRFAP1, MS4A8, MSMB, MT-ATP6, MT-ATP8, MT-CO1, MT-CO2, MT-CO3, MT-CYB, MT-ND1, MT-ND2, MT-ND3, MT-ND4, MT-ND4L, MT-ND5, MUC1, MUC16, MUC20, MYL12B, MYL6, MYOF, NARS1, NBR1, NCOA4, NDUFA13, NFE2L2, NGRN, NHERF1, NHSL3, NPTN, NQO1, NR2F6, NRDC, NUCB2, NUDC, NUDT4, OAZ1, OMG, OTUB1, P4HB, PAPOLA, PAPSS1, PARK7, PCBP1, PCBP2, PCM1, PDCD6IP, PDIA6, PDLIM1, PEBP1, PERP, PFN1, PFN2, PGK1, PGRMC1, PHIP, PIERCE1, PIGR, PKM, PLAC8, PLEKHS1, PLPP2, PLXNB2, PPDPF, PPIB, PPP1CB, PPP2CB, PPP2R1A, PRDX1, PRDX5, PRDX6, PRKAR1A, PROM1, PRPF8, PRR15, PRSS23, PSAP, PSCA, PSENEN, PSMD2, PTBP1, PTGES3, PTMA, PTTG1IP, PUM2, RAB11A, RAB11FIP1, RAB5B, RAB5C, RAC1, RAD23B, RALY, RBMX, RHOA, ROPN1L, RPL10A, RPL11, RPL12, RPL13, RPL14, RPL15, RPL18, RPL18A, RPL23, RPL24, RPL27, RPL27A, RPL28, RPL29, RPL3, RPL30, RPL31, RPL32, RPL34, RPL35, RPL35A, RPL36, RPL37, RPL37A, RPL38, RPL39, RPL4, RPL41, RPL5, RPL6, RPL7, RPL7A, RPL8, RPLP1, RPLP2, RPN1, RPN2, RPS11, RPS12, RPS13, RPS14, RPS16, RPS17, RPS18, RPS19, RPS21, RPS23, RPS25, RPS27, RPS27A, RPS28, RPS29, RPS4X, RPS4Y1, RPS5, RPS6, RPS8, RPS9, RPSA, RSPH1, RUVBL1, RUVBL2, S100A11, S100A6, S100P, SAP18, SARAF, SAT1, SAXO2, SCGB1A1, SCGB3A1, SCNN1A, SCPEP1, SDC4, SEC62, SELENOW, SEPTIN2, SEPTIN9, SERBP1, SERF2, SERINC2, SERP1, SERPINB1, SERPINB3, SERPINF1, SF3B1, SFPQ, SKP1, SLC25A5, SLC25A6, SLC2A1, SLC34A2, SLC44A4, SLPI, SMIM14, SNTN, SOD1, SON, SOX2, SPAG6, SPATA18, SPINT1, SPINT2, SPMIP6, SPTAN1, SPTBN1, SQSTM1, SRI, SRP14, SRP9, SRSF3, SRSF6, SSR4, ST13, STAU1, STOM, SUMO2, TACSTD2, TAGLN2, TALDO1, TAX1BP1, TCP1, TEKT1, TGOLN2, TLE5, TM9SF2, TM9SF3, TMBIM6, TMC5, TMED10, TMED2, TMEM123, TMEM59, TMPRSS4, TMSB10, TMSB4X, TMT1A, TPI1, TPPP3, TPR, TPT1, TRIM29, TRIM44, TRIP12, TRIR, TSC22D1, TSPAN1, TSPAN3, TSPAN6, TTC3, TUBA1A, TUBA1B, TUBB4B, TUFM, TUSC3, TXNIP, UBA1, UBB, UBC, UBE2D3, UBL3, UBL5, UBR5, UBXN10, UBXN4, UCP2, UFC1, UQCRC1, VAMP8, VAPA, VCP, VPS35, WASF2, WBP1, WDR1, WFDC2, XBP1, XRCC5, XRCC6, YBX1, YBX3, YWHAB, YWHAE, YWHAQ, YWHAZ, ZFAND5, ZFP36L1
